Paper: PMC7149555
Gene lists read by software from the paper's tables and supplementary files (Rummagene). Names were converted to human gene symbols, whatever the organism studied; row order is not kept.

Column: main.nxml--Symbol
Caption: Selected Genes Potentially Associated with Alzheimer’s DiseaseNGFGSTM1GSTM3CSF1HMGCS2COL11A1SORT1GBP2TM2D1ERI3DHCR24ZFYVE9LRP8LCKECE1APH1AHSPG2TARDBPTP73MTHFRHTR6CTSSAD13S100A1FAM63ACHRNB2NTRK1APCSLMNAFDPSNCSTNUSF1FCER1GCRPPOU2F1SOAT1AD14PTGS2IL10PSEN2CFHCR1HSD11B1PARP1AGTMTRCTNNA2RTN4LHCGREIF2AK2ADAM17IL1AIL1BBIN1IL1RNKCNIP3LRP1BLRP2CREB1CCR2CCR5PPARGOGG1GSK3BRAB7ATFAD15MMEBCHEAPODAHSGSSTAPBB2UCHL1RFC1SORCS2LRPAP1ALBIL8SNCACOL25A1CASP6ANXA5TLR2LRATSLC6A3PIK3R1HMGCRARSBCASTEFNA5FGF1APBB3CD14ADRB2PPP2R2BWWC1DBN1VEGFACD2APGLP1RTREM2HFEUBDHLA-ADDX39BTNFHSPA1APPP1R10AGERTAP2C2C4BC4AMICBRXRBMICAPGBD1ATXN1F13A1NEDD9FYNSNX3ESR1SOD2TBPNPYIL6NUDT1CD36MAGI2ABCB1PON1PON3PON2RELNSERPINE1PPP1R3ACAV1DLDEPHA1NOS3CDK5PAXIP1AD10STARADAM9ADRB3PLATEIF4EBP1AD12CLUNAT2LPLCTSBCRHDPYSENPP2SIGMAR1VCPCDKN2ACDKN2B-AS1VLDLRIL33APBA1PRUNE2UBQLN1DAPK1GOLM1NTRK2AD11GRIN3AABCA1TLR4HSPA5DBHTRAF2ABCA2RXRAENTPD7CACNB2C10orf112OPTNAD7PTPLAPITRM1AD6ALOX5CHATDKK1TFAMANK3TET1SGPL1CDK1LRRTM3SIRT1CTNNA3PLAUKCNMA1CH25HLIPAPTENHECTD2HHEXIDESORCS3SORCS1COX15ABCC2FASDNMBPALDH18A1CYP17A1SCDSH3PXD2ACALHM1GSTO1GSTO2ADRB1EBF3HTRA1ADAM12MAPK8IP1BDNFAPBB1SAA1DRD4CTSDINSHBG2MS4A6AMS4A4EGSTP1INPPL1GALPICALMGAB2CASP4IL18MMP1MMP3APOA5APOA4BACE1SORL1APOC3APOA1APLP2ACAD8AD5GRIN2BIAPPPKP2P1GAPDHGNB3LRP6OLR1NCAPD2TAPBPLA2MLRRK2TFCP2ATF7VDRKANSL2CCNT1LRP1CAND1PLA2G1BKIAA1033ALDH2NOS1KLF5DAOAPNPSOS2FRMD6ESR2MTHFD1PSEN1NPC2DLSTFOSNGBSEL1LMOKSERPINA1SERPINA3CYP46A1KLC1AKT1APBA2CHRFAM7ACHRNA7CYP19A1EID1LIPCADAM10APH1BSNX1SMAD3CHRNA3CSKIREB2MEF2AUBE2IMEFVVPS35CETPNAE1NQO1SREBF1COX10MYH13TNK1TP53MYH8PNMTCDK5R1BLMHSLC6A4THRAMIR144NOS2CCL2CCL3MAPTSTHGRNGPSCMPOAPPBP2ACEBPTFGRB2MC2RDSC1TTRPIN1DNM2LDLRAD9NOTCH3C3GNA11ABCA7APBA3GRIN3BINSRICAM1TOMM40TGFB1APLP1GAPDHSPSENENPVRL2APOEAPOC1APOC4APOC2BCAMCLPTM1CD33NR1H2MARK4EXOC3L2BLOC1S3CARD8GALPAD8CST3PRNPPRNDCHRNA4PCK1SAMSN1TMPRSS15NCAM2APPKCNJ6EVA1CDNAJC28DYRK1ADOPEY2RUNX1BACE2ABCG1CBSMCM3APS100BCOMTRTN4RMIFGSTT1HMOX1SEPT3PPARAHSD17B10MAOBMAOATIMP1OTCARPCDH11XAD16
Genes (391): CCNT1, PPP1R3A, ZFYVE9, MAOA, APOE, LRP8, LRAT, CD33, LDLR, IL1RN, CH25H, APPBP2, MICA, GSTP1, POU2F1, PPARA, NCAM2, SLC6A4, DYRK1A, CTSS, MAGI2, DNAJC28, PGBD1, WASHC4, PPP1R10, CTNNA3, KCNIP3, TM2D1, MEFV, HACD1, HMGCR, LMNA, SH3PXD2A, LRRTM3, BLOC1S3, ADRB2, HSPG2, ENTPD7, KLF5, CFH, TP73, APH1A, INPPL1, CHRNB2, CCR2, C3, GSTM3, ECE1, ABCA2, S100A1, GNA11, CHRNA3, MS4A6A, APOA1, TAP2, HLA-A, ADRB1, FOS, COL25A1, KCNJ6, CR1, APBA3, LRP6, NGB, ANXA5, ARSB, SORCS2, MINDY1, MAPK8IP1, APLP1, PCDH11X, MALRD1, CYP46A1, SORL1, ABCB1, LRP2, MPO, APOA5, GLP1R, NCAPD2, CASP4, COL11A1, LHCGR, KANSL2, OPTN, APOC2, CTSB, NAE1, APBA2, SERPINA1, TIMP1, MIF, NTRK1, SOAT1, STAR, PLAU, CHAT, PRUNE2, ALDH18A1, LRRK2, SREBF1, ACE, PARP1, AGT, RUNX1, CBS, STH, MYH13, PIK3R1, PON2, SOS2, DOP1B, ERI3, GSTO1, NGF, TLR4, CCL3, SEL1L, FYN, CD36, CAND1, SGPL1, SERPINE1, MARK4, SAMSN1, PPP2R2B, CD14, COX15, ADAM10, BLMH, MTR, CTSD, ADAM12, RXRA, GNB3, S100B, BACE2, DKK1, IL10, EXOC3L2, GSK3B, EIF2AK2, IL33, CHRFAM7A, HBG2, NQO1, MYH8, MAPT, TTR, CRP, UBD, BCAM, CSF1, CDKN2A, AGER, TARDBP, CD2AP, GOLM1, GRIN2B, TAPBPL, MMP3, ATXN1, RELN, THRA, CST3, TFCP2, FCER1G, IL1A, HSPA5, MME, MCM3AP, VEGFA, GRB2, SST, CCR5, ANK3, PON1, VCP, LPL, ICAM1, EVA1C, APOC4, INSR, SORCS1, CARD8, CLPTM1, ESR1, APP, CXCL8, IDE, KCNMA1, ABCC2, APBB1, BPTF, NPY, CETP, LRP1, A2M, CDK5, COMT, MAOB, PTGS2, CALHM1, EPHA1, UBE2I, MOK, DNM2, HSPA1A, TFAM, ADRB3, GRN, NAT2, NECTIN2, FRMD6, SNCA, ABCA7, LIPC, CHRNA7, OTC, TRAF2, CCL2, F13A1, RTN4, MICB, ABCA1, FAS, SORT1, UCHL1, NCSTN, TMPRSS15, BCHE, BDNF, IL6, LRP1B, KLC1, PNMT, VDR, OLR1, CLU, BIN1, ADAM9, HMOX1, ABCG1, VPS35, LRPAP1, DNMBP, GALP, CDK1, C2, NTRK2, PLA2G1B, GRIN3A, HFE, SIRT1, UBQLN1, NOS3, CAV1, MTHFD1, ENPP2, CSK, EFNA5, MEF2A, TOMM40, GAPDH, PIN1, SOD2, AKT1, AHSG, PSENEN, DLST, DSC1, LCK, FDPS, INS, TBP, CYP17A1, EID1, FGF1, APBB2, NOS1, CACNB2, TP53, CREB1, ALDH2, CDK5R1, HHEX, COX10, PLAT, NOTCH3, DHCR24, IREB2, SAA1, SEPTIN3, APOA4, CHRNA4, WWC1, ALOX5, NOS2, APBA1, HTRA1, C4A, RFC1, TNK1, GAB2, HECTD2, GAPDHS, PTEN, NPC2, HTR6, APOC3, CRH, TF, IL1B, TLR2, SNX3, LIPA, OGG1, ADAM17, GBP2, DPYS, CAST, APBB3, TREM2, DRD4, PSEN1, DDX39B, GSTO2, MTHFR, RTN4R, GSTM1, SIGMAR1, DAOA, PCK1, CTNNA2, GSTT1, SLC6A3, DAPK1, CSF1R, RXRB, NEDD9, GRIN3B, VLDLR, AR, APOD, USF1, CYP19A1, HSD17B10, IL18, TET1, APOC1, APLP2, NUDT1, PON3, SERPINA3, ESR2, SNX1, NR1H2, EIF4EBP1, MS4A4E, EBF3, C4B, IAPP, HSD11B1, RAB7A, MMP1, DBH, TNF, SMAD3, DBN1, DLD, APH1B, PNP, PICALM, PSEN2, ATF7, PRND, ALB, HMGCS2, MC2R, ACAD8, BACE1, PITRM1, PAXIP1, PPARG, SCD, TGFB1, CASP6, APCS, GAL, SORCS3, PRNP
